Gene lists read by software from the paper's tables and supplementary files (Rummagene). Names were converted to human gene symbols, whatever the organism studied; row order is not kept.

Genes (5): ACKR2, CENPX, DIO2, MAB21L3, UBA7
Column: HSAG-29-2389.nxml-TABLE_1-No

Paper: PMC11151430
